Gene lists read by software from the paper's tables and supplementary files (Rummagene). Names were converted to human gene symbols, whatever the organism studied; row order is not kept.

Genes (12): MT-ATP6 MT-ATP8 MT-CO1 MT-CO2 MT-CO3 MT-CYB MT-ND1 MT-ND2 MT-ND3 MT-ND4 MT-ND4L MT-ND6
Column: mmc3.xlsx-Euphyllia-Gene_information_of_Euphyllia_E_cristata_and_E_paraglabrescens_mitogenomes_size_19_167_bp; mmc3.xlsx-Fimbriaphyllia-Gene_information_of_Fimbriaphyllia_F_paraancora_F_paradivisa_and_F_divisa_mitogenomes_size_18_896_bp

Paper: PMC11554673
